Source: Rummagene, which extracts columns of genes from supplementary tables. Genes are given as human symbols even where the study used another organism, and not in the table's order.

Genes (17): CFAP97 PSMD11 ALDH1A1 PTPN12 PPP2R5A EDC4 SETMAR NSUN2 YWHAZ YWHAB EIF4A1 HSPA8 FLNB YWHAE UBB TBC1D5 PPP2R5E
Column: 13104_2019_Article_4840.nxml--Gene
Caption: We identified **1**  List of FAM13A interacting proteins detected by two-hybrid-screeningCFAP97HSPA8[21]PPP2R5E*[23]TBC1D5FLNBYWHAB[26]EDC4PTPN12SETMARNSUN2ALDH1A1[29]UBBEIF4A1PPP2R5A**YWHAEYWHAZ[33][34][35]PSMD11

Paper: PMC6942259
